Source: Rummagene, which extracts columns of genes from supplementary tables. Genes are given as human symbols even where the study used another organism, and not in the table's order.

Genes (38): ADAM19, BMP2, BRINP3, BTBD3, CADPS, CCL3, CDCA8, CDH11, CDK12, DTNA, FAT4, FERMT2, FYRD1, GPR3, GPRC5B, HAPLN2, HTR2A, KAT6A, KLK15, LRRC1, MAP2, MLLT3, NAV1, NECTIN3, NPHP3, NTRK2, PDGFA, PPTC7, PTPRK, RBM8A, RGMB, RXFP1, SAV1, SPON2, SYNJ2BP, TGFB2, TULP3, VAMP4
Column: DGD-57-484-s001.xlsx-Sheet1-Table_S1_Primer_sets_used_for_2nd_screening_by_qRT-PCR

Paper: PMC11520950
